Paper: PMC4876019
Gene lists read by software from the paper's tables and supplementary files (Rummagene). Names were converted to human gene symbols, whatever the organism studied; row order is not kept.

Column: v1.xml-Table_2-Unnamed_0
Genes (38): CXCL13, CX3CL1, CXCL11, TNFSF10, ICAM1, CCL13, CXCL6, CRP, CCL27, CCL21, CCL15, CCL24, LIF, CXCL9, IL33, CXCL12, CCL19, SERPINE1, IL16, CCL17, EGF, CCL11, CCL2, CCL8, VEGFA, CXCL5, CCL7, TSLP, CCL22, CCL4, IFNL1, CCL20, KITLG, TPO, FGF2, CSF3, CXCL10, IL11
